Paper: PMC12149032
Source: Rummagene, which extracts columns of genes from supplementary tables. Genes are given as human symbols even where the study used another organism, and not in the table's order.

Column: 12672_2025_2841_MOESM1_ESM.docx-3-Gene_symbol
Genes (10): AFF1 AFF4 BRD4 CCNK CCNT1 CCNT2 HEXIM1 MED12 MEPCE MLLT1
